Source: Rummagene, which extracts columns of genes from supplementary tables. Genes are given as human symbols even where the study used another organism, and not in the table's order.

Genes (23): ANXA6 BTBD6 CCDC50 CETP CLDN14 COL4A5 CXCL14 DLX6 E2F5 EPHB4 EYA4 FLNA GRHL2 HSD17B4 KCNJ10 MELTF MYH9 OTOF PCDH15 RPGR SMPX TECTA TMPRSS4
Column: MGG3-13-e70100-s001.docx-0-ACKR3

Genes (21): ALDH2 CCN2 CGN CLDN3 COL4A6 DNAJA4 EZR FLNB GJB2 HSP90B1 KCNQ1 LHFPL5 MYO15A NDRG2 OTOG PCDH9 PTPRQ RTN4RL2 SIX5 SNAI2 TNC
Column: MGG3-13-e70100-s001.docx-0-ACTGI

Genes (21): CABP2 CHD7 CLDN4 DNAJC17 EDN3 ESPN F10 GJB3 GSDME HSPA5 KCNQ4 LINGO3 NEFL OTOGL PDZD7 PTPRR SLC17A8 SOX10 TIMM8A TPRN USH2A
Column: MGG3-13-e70100-s001.docx-0-ADGRVI

Genes (23): ALPI ARHGEF7 CADPS2 CCNG1 CHGA CLDN7 COL9A2 DNAJC3 EDNRB ESRP2 GJB6 IL13 KITLG LLGL2 NELL2 PJVK POU3F4 PVALB SLC19A2 SP5 TJP2 TRIM47 VCAN
Column: MGG3-13-e70100-s001.docx-0-ADK

Genes (22): ALX3 ATP2B1 CALM2 CDH23 CLPP COPB2 DIABLO EIF4A2 ESRRB FGF3 FXN GLUL HARS2 KRT9 MITF MYO3A NF2 P2RX2 POU4F3 SALL4 STRC TRIOBP
Column: MGG3-13-e70100-s001.docx-0-AGR2

Genes (25): ANGPTL7 ATP4B CALR CHST15 CRTAP DSP ELMOD3 ETV4 FGF8 GATA3 GLYAT HGF IRF7 LAMA3 LRTOMT MPZ MYO6 PLCB3 PROK2 RDX SEC23A SLC26A4 TMEM126A TRMU WHRN
Column: MGG3-13-e70100-s001.docx-0-AHCYLI

Genes (23): ANK2 AUTS2 CALR3 CIB2 COCH COL4A3 DIAPH3 DSPP ETV5 GBA1 GMPPA LAPTM4B LSR MRPS33 MVP MYO7A PAPSS2 PROKR2 RHOU SEMA3E SLC26A5 TMIE TSPEAR
Column: MGG3-13-e70100-s001.docx-0-AHCYL2

Genes (25): BSND CALU CERCAM CKB COL4A4 CRYM DLGAP5 DUSP14 EMX2 FGFR3 GIPC3 GPSM2 HOXA2 LARS2 MSRB3 MYH14 NDP OTOA PAX3 PMP22 RHPN2 SERPINB6 SMAD4 TMPRSS3 TYR
Column: MGG3-13-e70100-s001.docx-0-AHSAI

Paper: PMC12076007
